Paper: PMC10587494
Gene lists read by software from the paper's tables and supplementary files (Rummagene). Names were converted to human gene symbols, whatever the organism studied; row order is not kept.

Column: Table_2.DOCX-0-Antigen
Caption: 0.01 mg/ml DNAse was added, followed by primary antibody solution (48 h at 4°C, **Supplementary Table 2**)  Click here for additional data file
Genes (16): RAX ARR3 SOX2 PRPH2 NRL SOX9 RLBP1 RHO GFAP RCVRN PAX6 RBPMS CRX VSX2 ARRB1 SOX17
